Paper: PMC12835078
Source: Rummagene, which extracts columns of genes from supplementary tables. Genes are given as human symbols even where the study used another organism, and not in the table's order.

Column: 10753_2025_Article_2371.nxml-Table_1-Gene
Genes (5): AHR, CYP1A1, CYP1B1, GAPDH, TJP1
